Gene lists read by software from the paper's tables and supplementary files (Rummagene). Names were converted to human gene symbols, whatever the organism studied; row order is not kept.

Genes (40): KAT14, SRD5A1, RPGRIP1L, FLCN, MTBP, HPGDS, GINS1, CXCL8, MCM4, TNF, PXMP4, CCDC167, RASA2, MSX1, SLC39A8, UBE3D, TUSC3, FJX1, TFIP11, PLK1, MALT1, SPTBN2, POMZP3, PDE1A, UHRF1, STYK1, ALDH4A1, MOB3C, MYC, PLB1, ITPRIP, SIGLEC15, EPPK1, ZMYND12, TRIP13, SEMA4F, GPR155, TRIM9, SLC38A2, SETD9
Column: mmc2.xlsx-3_DE_stringent_HSC_highvslow-Unnamed_0; mmc2.xlsx-3_DE_stringent_HSC_highvslow-Unnamed_1
Caption: transcriptomic profiles between fresh and long-term cryopreserved CB (Figures 4A, 4B, S4A, and S4B; **Table S1**)  Table S1. Processed DESeq2 differential expression analyses and gene set enrichment analyses for all comparisons discussed in this study, related to Figure 4Sheet 1) All DESeq2 gene level analyses performed comparing 27yoCB high engrafting HSCs to 27yoCB low engrafting HSCs. Sheet 2) All DESeq2 gene level analyses performed comparing 27yoCB cryopreserved HSCs to frCB HSCs. Sheet 3) Genes that are significantly differentially expressed in 27yoCB high engrafting HSCs compared with 27yoCB low engrafting HSCs. Genes are filtered to only include those genes with normalized counts 2-fold or greater in each high engrafting unit compared with the low engrafting unit. Sheet 4) All DESeq2 gene level analyses performed comparing 27yoCB high engrafting MPPs to 27yoCB low engrafting MPPs. Sheet 5) All DESeq2 gene level analyses performed comparing 27yoCB cryopreserved MPPs to frCB MPPs. Sheet6) Genes that are significantly differentially expressed in 27yoCB high engrafting MPPs compared with 27yoCB low engrafting MPPs. Genes are filtered to only include those genes with normalized counts 2-fold or greater in each high engrafting unit compared with the low engrafting unit. Sheet 7) All significant (padj < 0.01) gene set enrichment analyses performed by fgsea comparing 27yoCB high engrafting HSCs to 27yoCB low engrafting HSCs. Sheet 8) All significant (padj < 0.01) gene set enrichment analyses performed by fgsea comparing 27yoCB HSCs to frCB HSCs. Sheet 9) All significant (padj < 0.01) gene set enrichment analyses performed by fgsea comparing 27yoCB high engrafting MPPs to 27yoCB low engrafting MPPs. Sheet 10) All significant (padj < 0.01) gene set enrichment analyses performed by fgsea comparing 27yoCB MPPs to frCB MPPs

Genes (38): ACOT2, SAMHD1, TMEM229B, GINS1, LEF1, PAFAH2, CD22, ENY2, ZNF845, NSUN4, FAM107B, SANBR, HFM1, NCAPH, SEMA4B, MAPRE3, MAP2K1, ZKSCAN2, FAM43A, HMGB3, TMEM273, HMGCL, SLC2A6, ITPRIP, COX16, CAPN5, PXMP4, ZNF883, F13A1, PDSS1, GADD45G, BRD3OS, SPTLC3, SPEF2, AURKA, CEP126, POMZP3, TMEM98
Column: mmc2.xlsx-6_DE_stringent_MPP_highvslow-Unnamed_0; mmc2.xlsx-6_DE_stringent_MPP_highvslow-Unnamed_1

Paper: PMC10694620
